Paper: PMC6407679
Gene lists read by software from the paper's tables and supplementary files (Rummagene). Names were converted to human gene symbols, whatever the organism studied; row order is not kept.

Column: oncotarget-10-1306.nxml--Unnamed_0
Caption: We found that the expression levels of **1**  Highly expressed genes in thymic carcinoma compared with thymoma and normal thymusGene namesKITIGF2BP3MYBPC1LOC101929567GFI1BTMEM151BC12orf74ASCL4PLA2G3PLEKHG7CA9TLDC2MYEOVALOX12BKIAA1804MFSD2AONECUT2DHRS9HOXB13PPM1H
Genes (17): ALOX12B, ASCL4, CA9, DHRS9, GFI1B, HOXB13, IGF2BP3, KIT, MFSD2A, MYBPC1, MYEOV, ONECUT2, PLA2G3, PLEKHG7, PPM1H, TLDC2, TMEM151B
